Source: Rummagene, which extracts columns of genes from supplementary tables. Genes are given as human symbols even where the study used another organism, and not in the table's order.

Genes (254): HOXC6, RUBCNL, LGALS1, S100A10, FOXC1, TWIST1, FN1, SULF1, ACTN1, IFITM1, COL8A2, PDLIM3, TSPAN4, POPDC2, SPP1, CXCL13, FMO2, PMEPA1, THBS2, COL6A3, TBC1D1, BCL2A1, RFTN1, NNMT, IGF2BP3, SLC19A3, PDGFRL, C3, MYH10, CD109, SMOC2, SFRP4, FAP, LEF1, FPR2, AHNAK2, ANTXR1, FSTL1, MMP7, SERPINE2, CD44, PDGFRB, TNFRSF12A, CHN1, UCHL1, GUCY1B1, CHI3L1, APOE, PAPLN, FCER1G, MSR1, CXCL1, SERPINH1, PLEKHO1, EGR3, HHEX, SERPING1, HOXB2, FCGR3A, CCNE1, CDC25B, SPARC, LUM, CHRDL2, ITGBL1, ELOVL5, HOXB3, SMPX, SNX10, SKAP2, MYL9, COL8A1, GFOD1, FNDC1, STON1, BCL6, TRPS1, MEOX2, VCAM1, MMD, SERPINE1, RARRES1, C1R, PDZRN4, BHLHE41, TNC, GXYLT2, GJC1, FGF7, MMP12, TNFSF13B, SOCS3, CTHRC1, CLDN4, PTGIS, PLA2G2A, CDCA5, TENM3, KCNMA1, FGD6, CRISPLD1, THBS1, GUCY1A1, CD9, COL4A1, IFIT1, C1orf162, SSBP3, MXRA8, INHBA, HEYL, APOC1, LIF, PPP1R14A, COL11A1, TGM2, LILRB4, SELL, EDNRA, CAMK2N1, SERPINB5, TPM2, NRK, VGLL3, COL12A1, NID2, PSMD7, MGP, CD14, FBN1, CALD1, GEM, MTHFD1L, GBP5, EIF3B, CXCL8, NRXN3, THBS4, CDH11, ARMC9, PRKCB, PLA2G4C, COMP, HSPH1, LAYN, PCOLCE, MNDA, AQP1, TRIM29, COL4A2, SCRG1, CDH13, CLDN1, THY1, TUBB6, CILP, FPR3, PKDCC, ABCC9, SLC6A14, COL5A2, IL6, PEG10, LGI2, CYP1B1, COL3A1, EGR2, ASPN, GPNMB, IGFBP4, CPNE8, PLAU, CTSL, MAP3K20, FLNA, PDE4B, GAS1, VCAN, DPYSL3, LY6E, LAPTM5, COL5A1, RGS16, BICC1, IFIT2, COL1A2, NOX4, SIRPA, CXCL9, RAB34, CEMIP, CCL18, HMOX1, KRT6B, PLEK, SRPX2, SFRP2, ADAMTS4, PENK, CLDN7, ICAM1, NTM, MMP9, BCAT1, TGFBI, PRRX1, MOXD1, SERPINF1, CNN1, TREM2, COL1A1, STC1, GAL, MEST, ADAM12, ISLR, CYBB, GREM1, DUSP10, COL10A1, SELE, S100A4, SVIL, TACR2, HAND2, C5AR1, CTSB, CCN4, FBXO32, GAP43, ENPEP, RASSF8, PTGS2, SYNC, RAB31, ATP11A, GJA1, ISM1, FKBP10, CCL2, CAVIN1, OLFML2B, ANGPTL2, MEDAG, SEMA3A, CAP2, IGF1, PLA2G7, TIMP1, DNM1, RASGEF1A, RERG, SPOCK1, CCDC80
Column: 41598_2021_43_MOESM4_ESM.xlsx-Sheet1-Gene_Symbol
Caption: To predict miR-**3**  Supplementary Information 3

Genes (1563): MAP3K2, SIAH2, GRHL2, STOML1, CSNK2A1, CYLD, MIB1, PAXBP1, ZBTB6, GNAO1, ADGRA3, ADAMTS5, PTPN21, FUCA1, TASP1, SEC14L2, OTUD6B, PALM2AKAP2, RPRD2, NHS, PLPP6, RCOR1, RIMBP2, COPS7B, SGK3, ALKBH1, ZBTB10, TCIM, BSN, TRDN, DRD1, CYP24A1, NR2F2, SLC71A1, LRRC40, KCNN3, ADAM9, PRDM5, ZEB2, ZBTB41, SENP5, CA10, PPFIA2, EBF2, NHSL3, ZNF770, ZFHX3, RAB4A, UBE2D3, LY75-CD302, DLGAP4, LHX5, CAMKK2, RASGEF1A, SPATS2L, RCBTB1, CSGALNACT1, IFT70A, RASGRF2, CDC42BPA, DCUN1D1, DORIP1, ATAD5, GALNT1, JUNB, NKX2-2, RUMY4, PTBP3, MAU2, SLC35B4, FRMPD1, GSKIP, CEP41, CCNK, PGGT1B, VAT1, AP3M1, NAV1, AMER1, RGS17, ATP2B1, DACH2, SNAI1, CCNE2, GFPT2, PPIL4, DNAJC13, GOLGA6L4, RNF7, GLUD2, CHD7, YES1, PRCD, TRIM13, ZBTB34, NEUROD1, SORCS3, MAP3K12, STIM2, KLHL28, SKIL, INO80D, LPP, NCS1, EVX2, STRIP1, RAI14, SNX29, ZNF280B, GRAMD2A, MMP19, SNAPIN, IGF2R, WDR44, PIGX, GPR108, KLHL24, SSR3, PELI1, DENND11, SERPINE1, GRIA2, ADAMTS9, ST8SIA1, CCNJL, VCAN, IL2RA, SBF1, TTC39A, SMARCD2, FRK, DCUN1D3, USP49, BRD10, CCDC97, HDIP1, PPP3CA, CBLB, ARAP2, EFR3A, ELOVL6, SLC9A4, MZT1, CARNMT1, SLC41A2, GLI2, SMAD2, ARL4C, RTCB, BZW1, TMEM220, ACAP2, RAB27B, SOS1, UBE2F, NUS1, SLC39A11, GRK5, ZIC2, MXRA5, TECPR1, SRI, DLGAP1, NRK, VOPP1, NOTCH1, STX17, POLR3E, MARCHF3, HDAC5, AP2A1, LARP4, NRBP1, KCNA4, GPT2, DOC2A, LMLN, AGO2, ZCCHC2, CNOT6, EAF1, PCDH19, AVL9, GDF2, TXNDC5, SEC22C, GLUD1, DNAJC25-GNG10, KMT2A, CTHRC1, PGM3, RPRD1A, FBXO45, CELF5, MKRN3, RASSF4, OXTR, UST, PDP2, TNIK, WDR7, DRAXIN, AMOTL1, PGP, PPP1R18, HTRA3, PTPN4, GOT2, ALPK3, TMEM135, ZBTB40, KCNJ12, HSPA2, SLC38A2, MMP16, GOLGA4, NF1, SETD7, KLF13, CSAD, SLC7A10, ERC2, MICOS10, ZNF831, TET1, TCF21, IFNLR1, SSBP3, FRMD6, GAS2, PSMD9, TMCC1, MTF1, PLS1, SNX10, CELF2, MDM4, FYN, FRMPD4, AKIRIN1, MBNL1, HECW1, SIK3, SMARCA5, DEXI, PLXNA2, WDR70, PIP4K2B, TMEM181, DPY19L1, MIDEAS, C9orf72, GATA5, TNRC6B, UGT8, KIAA0408, NHLH2, CPSF6, PLEKHM3, DDX46, MNT, KHNYN, PRKAR1A, TENT5C, JAG2, CHD5, IGSF3, MATR3, IRS1, PRRG1, GPR161, TLL2, ZNF711, FAF2, PRRX1, GOLGA6B, PANK3, DCBLD1, PTP4A1, ATXN1, PAK4, PER2, PDCD10, GABRB1, TMEM170B, ADAM12, MARK1, DGKZ, RAD23B, BAHD1, HMGB3, FAM199X, FUT4, TPRG1L, SATB1, STXBP1, RTN4R, MYSM1, SOCS6, TRERF1, SLC12A6, GMEB1, PIK3R2, RABGAP1L, LRRC17, TMEM245, ACTR3C, PDE3A, XPO1, GNAI2, MIER2, NAA25, VCF1, SEMA3A, NRIP1, CHST2, SAMTOR, ATP8B1, DHX36, IRF4, TMTC3, SLC6A15, ABRAXAS2, AP3S1, E2F7, CDK12, STX16, LYSMD3, ATP8A1, MAP3K21, UBE2V2, TENT5A, BCL11B, GPR157, IRS2, ARID4B, AQR, STK38L, UNC5D, ZFP36L1, GNG10, SLC6A9, ADAMTS14, PRRT2, ITGA4, ZMYND8, CADPS, IER5, LRFN2, AGO3, PXK, VIM, VASH1, ABCB7, NREP, ROCK2, DENND5B, USP44, BACH1, NR4A2, LIMCH1, YOD1, BCL2L11, RAB7A, ADAM22, NEUROD6, RAB4B, FIGN, SEPHS1, SYPL1, FTO, GNA13, LIN28B, RFX3, DDIT4, ING5, NEFM, FAP, GALNT3, P2RY2, FBXL14, ATP2A2, TIMP3, YTHDF3, SLC35A5, PACRGL, JAKMIP3, CDH20, TRIM33, ARID4A, DBF4, NEDD4, ZDHHC14, IPMK, RCAN1, SLC35A3, CYYR1, SH3PXD2A, GIGYF1, GTF2H1, GALNT2, MCTS1, KREMEN1, PICALM, SLC30A10, FAM168B, USP48, ZNF264, PSEN2, TSPAN33, RSF1, TSPAN2, TEPSIN, HYCC1, ARF4, FAM13C, FAM91A1, ITGA8, DIP2B, BBX, TBC1D2B, MAF, HLX, WASHC4, SIM1, STK4, SLC7A6, PCLAF, BNIP3L, SUCLG2, VPS33A, MARCHF6, TMEM121B, CEP350, NKAIN2, BEAN1, GPCPD1, MOSMO, KCNJ6, SLC4A7, RNF44, IGF1R, FBXO28, FRMD4A, P4HA1, RASA1, GALNT7, KLF11, GABRA5, TNXB, DLGAP2, PRPF40A, ENAH, UBE2D2, RHOB, HNRNPA3, SEPTIN3, SPEN, FUBP1, B3GALT5, GAN, THAP12, NLGN1, MYO5A, GAREM1, VAPA, GMEB2, TRAM2, ZFAND5, CRACD, GPR150, DDI2, TRIM27, PPIP5K2, G3BP1, FNDC3B, BCL6, ENOX2, BEND3, EVI5, SNTB2, PHETA2, VAV2, MEX3B, ADRB1, PAX3, GATM, WDR37, DCP1A, EYA2, TFCP2L1, ZFYVE26, DGKI, KCTD8, HNRNPA2B1, TMEM168, DRC9, RNF217, AP5M1, LHX9, EPN2, URM1, PPP1R14C, UNKL, SPAST, RFX2, TAB3, SIX1, MLXIP, ASCC1, PITPNC1, PAPOLB, VAT1L, DLL4, CTPS1, LYN, ARFGEF3, PAG1, TTLL7, ESCO1, SEC23IP, TRIM71, CELF1, DIP2C, CNGB3, ADRA1D, EPB41, GALR1, MBOAT1, TMEM87A, ORC2, SLC35F3, E2F3, MEX3D, KLF8, SOX12, EED, SOCS1, TRPM7, CYRIA, ARID3A, EFNA3, LCOR, ADRA2B, USP15, STAG2, FAM81A, PCDH17, SUSD6, TMEM121, RBFOX1, GDA, GNPDA1, SLC5A3, IKZF2, RORA, SMAD1, SNX16, TCF7, PROM1, ACVR1, ZNF521, TEX2, MIS18BP1, C8orf44-SGK3, RAB11A, MTDH, BTBD10, CPNE8, CEP76, DHX40, KIF3A, SHROOM1, ZNF644, ATG5, CADM2, CAT, CFDP1, PSME3, BDP1, CCDC178, FOXP4, CHIC1, AMOTL2, MFHAS1, KLF12, PIGV, ATRN, LRRC8C, SEL1L3, RUNX2, EBF3, UNC5C, GNAQ, IP6K3, ALG9, NACC2, G3BP2, HYCC2, HOXD11, TRMT5, TBL1XR1, SPTLC2, AFAP1L2, CHD1, TPRG1, RAPGEF2, C3orf18, GRM3, SOX4, HOOK3, CBX2, EPHB2, AP4E1, HCFC2, FYCO1, IFFO2, HEPHL1, JAK1, PFN2, RLIM, GOLGA6L10, NECAB1, STK39, DRP2, MAL, MIA3, CRACDL, BRAP, DSTYK, SLC22A23, SSBP2, GOLGA6D, ABI3BP, MARCHF4, RNF115, LIN7C, STXBP5, SLC25A34, DLK1, PIEZO2, TMEM86A, CELF3, MARCKS, FOXO3, COTL1, SEPTIN7, WBP1L, NFYB, NDEL1, PGM2L1, SEC22A, ZBTB18, CRLF3, DOCK7, ATP8B2, SON, HSPA5, DLD, SOX13, SPCS3, CDC7, EPDR1, TNKS, NAPG, AFF4, SETD1B, SAMD8, CRKL, TRIO, GUF1, P4HA2, SEC62, CCPG1, MAGI3, PDE5A, ADAM19, CCDC71L, B4GALT6, GATA6, CERT1, CDCA7, RUNDC3B, PHACTR2, RARG, WDFY3, CRMP1, ELMOD2, GOLGA1, PDAP1, MAN1B1, PPP2R5E, RRAD, RBM15B, RALGPS2, MYBL2, EDNRA, NID1, EPG5, LYST, DLG5, CCSER1, POLR3G, RASAL2, BRD1, SIDT2, FGD6, MECP2, POU4F2, HOXA2, FAM124A, PPTC7, ITGA2, COMT, SLC16A14, CNTN2, SLC36A1, SKP2, PPP3CB, SERPINF2, ATOSA, PARP16, LRRC8D, TENM3, SAP30BP, KLF10, ZNF197, PLA2G12A, REV1, PPP1R9A, WNK3, TNFRSF8, TMEM229A, SCN1A, CLRN1, EPC1, PAAF1, COL13A1, EML1, KPNA3, MARCHF8, BRWD1, CPEB2, GMNC, NR5A2, B3GNT5, TENT4B, PAFAH1B2, MTTP, PNN, DNAJC15, SGCB, LGI1, DESI2, LHX8, USP47, LARGE1, MIGA2, RUMY2, ITSN1, AP1B1, MTF2, FAM110B, SEPTIN8, TNRC6A, KSR1, SHOC2, GJA1, HNRNPC, NOL4L, TVP23B, CNKSR2, CHMP2B, ANKRD17, PDCL, ZBED4, NEDD4L, SLC7A11, PYGO1, POGLUT1, GCH1, PTPN13, SCAMP1, DGKH, JAKMIP2, ATRNL1, USP37, QTMAN, IDH1, JARID2, CLEC14A, PROSER1, MBTPS2, FOXA1, GPRIN3, AGO1, PDGFRB, FBXO32, RAB10, CTTNBP2NL, EVI5L, JDP2, PHETA1, NAV3, EEA1, JOSD1, RANBP9, CADM1, B4GALT5, BTBD7, VSTM4, TRIP12, ZNF704, XPR1, SFXN1, HOXA9, UBE2K, ADGRA2, CBX8, GCLC, ZCCHC4, IRX4, PCDH10, ZNF746, CEP170, TULP4, LONRF3, HIPK1, SCN3A, FHIP2A, PHTF2, AVEN, SDAD1, ILDR2, DNAJC25, NR6A1, YBX1, IRF2BP2, IDE, ABHD6, JPH4, STK35, PDE4D, SNX33, TRO, HCN1, HNRNPUL2, EIF5A2, PPIL3, MAT2A, CALB2, CEP85L, RIOK3, SNX2, FGF20, SNX30, TRIM9, MRTFB, ELAVL3, PEX26, APBA1, UBE2O, CUL2, DGKD, SATB2, GREB1L, GID4, RGL1, ERRFI1, PEAK1, CDH13, ATL2, SLC30A2, TENM1, PRUNE2, TNRC6C, GDNF, NSG1, MTA1, CLCN3, PEX5L, LHX1, TMOD2, ABL1, BNC2, FOSL2, SLC38A7, ZNF507, TUBGCP3, NRBF2, SMIM14, SUPT3H, COL9A3, HIPK2, STYX, EEF2K, FAM131B, STAU1, REEP3, INPP4A, SOCS3, VAV3, TPM4, EDC3, ELMO1, PPP3R1, KMT2D, MOV10, NPTXR, TADA2B, NAP1L1, AFF3, PBRM1, MAP2K6, TIA1, SH3KBP1, AKAP10, SLC29A3, ARL4A, WIPF1, DIPK2A, CPEB3, PLXNA1, ANKRD52, NFIB, ZNF148, ESPN, SLC25A36, USP14, TMEM41A, SFMBT1, WDR26, ZBTB11, BDNF, ZBTB39, MAGI2, PRLR, CD302, NAGPA, LCLAT1, RANBP10, IER2, PCDH20, ACTN1, ZNF200, CFL2, SALL4, PABPC1L2B, FOXG1, PKNOX2, RASGRP3, NTNG1, PLCG1, PARP8, OTUD4, HSPA4L, PDS5B, CLN8, ARL10, SSH1, SEMA6B, REEP1, EPB41L4B, TIMP2, NRXN3, ITGB3, WDR1, EXTL2, CD226, TRAF3IP2, FBXL17, LPGAT1, HIC2, ANKHD1, STAC, TMEM252, RAP1B, KMT2C, SETD5, SLF2, QKI, FBXL20, HERC2, USP22, SH2B3, SCN9A, VIP, FUBP3, DCTN4, IFNAR2, SACK1F, CARS1, TOGARAM1, A1CF, MAP3K7, ANKS4B, ZBTB7A, CTDSPL2, ELL, C21orf91, SH3RF1, LMBR1L, DPY19L3, CBX3, RNMT, CACNA1C, NT5DC3, INHBA, RIMS1, ITPK1, UBAC1, PPM1E, PPARGC1B, HERC3, FAM217B, ARL15, LEPR, WDPCP, AIDA, KIF21B, TP53INP1, AMOT, TSC1, SAP30, RNF157, ZNF382, FAM13A, ARHGEF3, LOX, BCLAF1, NADK, MID2, ZDHHC20, USP2, KLHL20, MAB21L1, PRR14L, NR3C1, POLR1D, YPEL2, RFFL, FOXN2, TAF4B, ERMAP, MFSD6, ADRA2A, KDM5B, YWHAG, TNIP1, TBC1D15, HOXB8, CAMK2N1, TRPM3, KIF16B, HOXA1, BCOR, FNIP2, MAP3K5, TENT2, SRSF10, LATS2, DGKE, SIRT1, PIAS1, NECTIN3, ARHGAP26, UBE3C, PPP6C, LONRF1, CCDC120, PIN4, CAMK2D, GRHL1, EOGT, TOX, ZNF608, CAPN5, KDM3A, GPR180, TBL1X, ZCCHC14, KPNA6, NCAM1, JADE3, NALF1, BLTP3A, TBPL1, PCGF3, FXR1, CHD9, TTPA, GOLGA8B, SAMD4A, PTCHD1, DTNA, OXR1, MAP3K19, BAZ1A, TRIM23, MSANTD3-TMEFF1, PHIP, SLC35F1, DAGLA, FBXO34, USP45, ZDHHC21, CLCC1, CECR2, SCAF4, TBC1D10B, FKBP3, AHNAK, MTCL3, SP4, PIRT, SLC30A4, BCL2, SACS, PON2, OVOL2, ROR1, DMD, MAFG, RAPGEF4, BCL9, TDG, RASL12, SNX27, TSPYL4, MAML1, LRMDA, CHL1, HIVEP1, SLC6A6, ARHGEF6, CALU, TRAPPC14, G6PC3, SEC61A2, MIMS2, KCNJ15, STK17B, CCNT2, WNT7B, DAB1, NFATC2, MSI2, ACTC1, ASB3, NLK, UBE2G1, NIPAL1, SRSF7, MFSD11, PHF6, SRGAP3, UBN1, FAM216A, TSC22D2, CHFR, ABCC9, SMAP1, FZD3, DNMT3A, YAF2, RARB, CORO2A, PTPA, ZPBP2, GPR26, PHF13, ERLIN1, LRRC58, GCNT2, UBE2I, FOXB1, SV2C, CSNK1G1, RHEBL1, VPS26B, MAP3K1, NUDT5, DIO2, SSX2IP, DAG1, TET3, RUBCNL, LDLR, BNC1, PITPNM2, MARK3, LIFR, FLVCR1, PTPRK, TASOR2, CYB561, OVOL1, GIGYF2, UBE2J1, POLE3, FSTL4, ELOVL5, SLC35D3, THBS2, ELK3, GRB10, TNPO3, ITGA6, KCTD5, ARK2C, HLF, ZDHHC17, UBN2, ELFN2, SDC2, ATAD2B, ATF1, NFATC3, PPP1R2, CNTN4, SLC38A1, GLCE, TMEM106B, PIGA, ARID5B, ZNF652, NUCKS1, HDAC9, WDR82, ZFC3H1, FAM133A, MINAR1, RAB8A, PI4K2B, NUAK1, KXD1, RAB15, NAALADL2, CREB1, VKORC1L1, RASA2, RECK, PLAGL2, H6PD, HELZ, TIMM22, RPS6KA5, NRP1, JAM2, HACE1, RBM12, GADD45GIP1, B3GAT1, PPARGC1A, CAND1, NFIA, ZSWIM6, SEC23A, METAP2, ESRRG, NR3C2, CEP44, N4BP2, INSIG2, GOLGA6A, GBP2, MEIS2, PLXNC1, RAB23, TUSC3, NSD1, RNF34, PLCXD3, UCP3, KCTD20, CMTM4, SH3GLB1, NFAT5, SGMS2, YTHDC1, MIER3, CAMK4, SLC35F4, NT5E, NOVA1, SURF4, PRKAA2, CALCR, IL1RAPL2, SIX4, UBE2R2, CEP170B, RAVER2, SLC5A11, TMEM154, ZNF827, SPINDOC, ELL2, KLF9, PAX9, NFYA, ABCD2, BMP7, ITGA9, GARRE1, VWDE, ST8SIA4, MEF2D, PRDM1, SEMA6D, ADGRL3, NEGR1, ATP2B2, AGO4, RFX6, CPEB4, MAST3, DCX, TEAD1, MMD, KLF14, ELAVL4, PRICKLE1, CALD1, NECAP1, BECN1, OSBPL8, HNRNPA1, KCTD16, PIP4K2A, CELSR3, INTS2, ZRANB3, RFTN2, BMPR2, CYSLTR1, EML4, STX2, CAMK2N2, CCDC117, NRG3, ONECUT2, NCALD, PKHD1, KCTD3, ERG, KCNJ3, ZBTB20, WWP1, AZIN1, CCNY, GRM5, MINPP1, GOLGA6C, TLCD4, YY1, ARMH3, LIN28A, MAN1A2, LMBR1, STC1, MBD6, TACC1, PABPC1L2A, CEACAM1, GLCCI1, HHIPL1, RALGDS, SLC30A5, CBFB, PGM1, RWDD4, TWF1, PSMD7, MBNL2, RAB22A, STT3B, SCN8A, SEC24A, DNAH17, BAZ2B, TTC28, TRAF3, CCDC160, RAPH1, CSNK1A1, RASD1, SNX18, SETD3, CAPZA1, PSD3, NCOA3, MAPK8, OTULIN, ZSWIM5, SDK2, CCDC148, MBNL3, ZCCHC24, CARF, PTGFRN, HPS4, PDE7A, PIK3CD, PUM2, MAP4K4, YWHAZ, MICAL1, PLPPR4, POP1, SLC6A3, R3HDM1, CLDN19, DDAH1, KIAA1549, ME1, NEURL1B, CHKA, GPR75-ASB3, SNX6, SCYL3, ZFP36L2, S100PBP, CDC37L1, RAD9B, ONECUT3, RAP2B, PITPNB, TRPS1, FAM43A, OSTM1, FST, PCGF5, DCP2, PTPDC1, BEND7, OMG, ARL6IP6, MED12L, FRZB, WASL, ACTR1A, SNX1, SUV39H2, TMED2, GZF1, RALGPS1, SPHKAP, ZSCAN29, VPS13C, SOX9, STX7, GRIN2A, PITPNM3, RAB3D, PGCKA1, LRP6, CHRM3, CLOCK, RPS6KA2, PLEKHO2, TTBK1, STX6, PPID, CABLES2, WDR47, GXYLT1, NSUN3, TMEFF1, EPB41L5, FANCF, ARID1A, ELAVL2, NUFIP2, COL25A1, DACT1, SNX8, C10orf105, TAOK1, ADAMTS3, DPYSL2, RUNX1, RNF169, DCAF5, TFDP1, RASGEF1B, LSM14B, EDEM3, RTKN2, RNF220, KCTD7, SNAPC3, ASCC3, BEND4, DOLPP1, RFX7, SBK1, GPR63, PDSS1, PAWR, CTH, SETD9, SOBP, LPAR3, RNF122, ADO, MFAP3L, YPEL5, SYNGR3, CPOX, CCDC43, FOXD1, FRS2, CCDC6, GLDC, RAP2C, FZD2, LARP1, LHFPL2, RAB38, CLCF1, RASEF, KRAS, ZNRF1, PAQR5, CD2AP, PITX1, UBXN2A, ANKRA2, MCF2L, MSANTD4, HOXA11, STIMATE, ARIH1, SLC9A8, CHST1, ASXL3, LRCH2, CACNA1D, KATNBL1, KIF3C, DENND2C, ANO4, ABL2, EDNRB, NRG2, SLC22A5, PPP1R12A, ADAM11, CERS6, EPC2, CACHD1, STOX2, FNDC3A, TNPO1, BIRC6, BRWD3, WIPF3, SCN2A, CILK1, RAB32, ACSBG1, ADAM10
Column: 41598_2021_43_MOESM2_ESM.xlsx-TargetScan-Target_gene
Caption: predict miR-30c-5p target genes, the online tools and databases of TargetScan28, miRDB29, miRWalk30, and DIANA3**1**  Supplementary Information 1

Genes (1303): STC1, TRDN, TVP23B, ABHD5, UGT2A3, CAMK4, ZSWIM5, ZNF280B, BCL2L11, UBAC1, MAP3K2, SYNGR3, PROSER1, WDR7, CDHR1, PHF20, DOLPP1, SIKE1, CBX2, LRFN2, RAVER2, CALU, SLC35D3, ESPN, DORIP1, DDIT4, VCPKMT, LRRFIP2, HNRNPUL2, TAF4B, TNKS, YOD1, TRIP12, HNRNPA3, MAP6, MAN1B1, LARGE1, MAP3K13, ZFAND1, ATL2, C14orf39, NFATC2, ZBTB11, NEUROD1, NRIP1, RAPH1, ATAD2B, PAXBP1, DIXDC1, TENT2, PAX3, KRTAP1-5, SETD3, NEDD4L, ABCC9, MFHAS1, ATXN1, JPH4, DIO2, UBE2V2, RASGEF1A, TMED2, PRLR, PHIP, MPZL3, LRRC8D, DNAJC13, TAB3, WDR64, MID2, ZNF197, NHLH2, DMD, XPR1, APBA1, GANC, SH3RF1, PAPOLB, RANBP2, SNX10, EYA2, REEP1, MYD88, UBE3C, TRAPPC14, TPM4, DYNLT3, SLC7A10, STAG2, TAOK1, PSD3, ZNF547, KSR1, CNOT6, RAB22A, GDE1, GLP1R, PALM2AKAP2, PDGFRB, VAV3, DIP2C, HOXA13, P4HA1, TNRC6A, OSTM1, RNF169, UNKL, TET1, FAM24A, MMP21, CDH20, NLGN1, PPP1R14C, FOXA1, TPP2, ANKRA2, LYN, SOCS1, GSKIP, JAKMIP2, SLC1A2, PDS5B, TNPO3, DGKD, AVEN, KCTD5, TNXB, CAND1, OSBPL3, RFX6, POP1, SCN9A, ACTR1A, HERC2, UBE2D3, DLG5, ZNF711, ARMH3, NRP2, ZNF644, CEP170B, PEX5L, NUS1, FAM110B, CAMKK2, RIMBP2, ZNF608, SLC35B4, MICAL2, MKRN3, NEFL, KIF21B, WASHC4, COL25A1, CHD1, IRS1, PAPOLA, NAGPA, ANO4, TNIK, BACH1, LRP6, LMLN, IL1RAPL2, NECAP1, CALD1, KCTD20, PTPRK, JARID2, SLC38A7, NT5DC3, DCTN4, PPP3CB, SELENOS, ACTR3C, CCDC71L, TRMT10C, OVOL1, BDNF, LIN28B, HECTD2, FAM199X, ANKHD1, CADPS, LARP4, RFX2, DESI2, PPARGC1A, TBC1D15, FMR1NB, M1AP, GPR19, EEA1, PAFAH1B2, MBOAT1, RHEBL1, PAX9, SNX18, SLC25A40, NALF1, LEPR, MIMS2, S100PBP, NR4A2, ZNF521, LMBR1, DSCC1, CFL2, WWP1, GMEB2, PIEZO2, SOCS3, SPIRE1, RALGPS1, ABCD2, PI4K2B, SDAD1, HERC3, VOPP1, RAB15, LHX1, RPRD1A, DGKZ, CSNK1A1, SEC24D, POLR3E, PPP2R1B, ESCO1, KCTD8, ALG10, TRIM13, PRUNE2, STIM2, FAM219B, SSH2, MAU2, CHST2, DLL4, RCHY1, DPY19L1, IL36RN, SLC25A21, PAWR, SUN1, GALNT7, BRWD3, PCDH20, FNDC3B, EDEM3, ARHGAP29, RTN4IP1, ERMAP, AFAP1L2, RASA2, NKX2-2, MTCL2, KATNBL1, EEF1A1, SOS1, SLC25A34, PPP1R1C, STK38L, TWF1, MFSD6, ZDHHC17, TBC1D30, SUV39H2, RARB, ARID4A, PDCD10, MARK1, ZNF652, MSANTD3-TMEFF1, DENND11, UBE2J1, SLC29A3, PGM1, SRSF7, LYST, SGCB, CEP76, GATM, GALNT2, ADAM28, SORBS2, RAD23B, ACTBL2, ABL2, SH3PXD2A, TMOD2, PIGA, HIVEP1, MAP3K15, RAB23, ADAM9, GNA13, CNKSR2, TSPAN2, ABCB5, ELFN2, ZDHHC20, TRPS1, UNC5D, RAB10, DDHD2, TTPA, GAS2L3, ZNRF1, GTF2H1, FAM78B, DLD, GATA6, NTNG1, B3GNT5, PGP, MXRA5, B4GALT6, TFDP1, ZNF736, RALGAPB, TNFRSF10B, ATF1, LPGAT1, LHX8, DENND1B, PBRM1, MAST4, CYB561, BNIP3L, CEP170, PON2, RPGRIP1L, TTBK1, KLF9, ASB4, SCEL, HAO1, CEP41, CRKL, MBTPS2, DNMT3A, RPS6KA5, SLC30A4, TRPC5OS, POLDIP2, E2F3, AVL9, ZBTB7A, METTL8, DET1, DLGAP1, CSGALNACT1, HCN1, CDC37L1, ITGA6, FAM229B, ARID5B, SALL4, NAA25, LOX, PTPN13, SCN1A, TMEM229A, NDUFC2, FOXG1, EPHB2, SLC6A6, OSGEPL1, CHL1, SNTB2, CHST1, RRAS2, SMAP1, ITSN1, ANXA2R, INSYN2A, SEC61A2, SEL1L3, PPTC7, OTUD4, ADGRA3, MIER3, ELL, C9orf72, SNX8, LRRC8C, SNX33, USP22, GCLC, WDR82, SNX16, PRG4, PNPLA1, RARG, RUNX1, RSF1, ZNF746, IQCB1, IKZF2, ARAF, KPNA3, CFDP1, RNF213, CDC7, ERG, BCL10, UBE2R2, R3HDM1, AZIN1, ZBTB39, STOX2, KMT2A, TMEM87A, PLCG1, CPEB4, JADE3, FAM124A, PRTG, PLPP6, TMEFF1, NAALADL2, TRMT5, LIFR, LGI1, IFNAR2, TVP23C, PRDM13, EDNRA, IRF2BP2, PELI1, PPP1R18, RALGDS, PHACTR2, AP4E1, RBFOX1, TRPA1, MTX3, PTGER3, SCYL3, BRWD1, ABCG5, POGLUT3, CD2AP, BNC1, MAP4K4, ALS2, PRICKLE1, BCL6, ADGRF1, SAMD4A, ARHGEF6, IFFO2, MLXIP, NAV3, SIX4, NFAT5, MAB21L1, PTPN20, ADAM12, SHOC2, STT3B, AKAP10, GPR180, POLR3G, ZNF518A, SLC7A6, NFIB, SLC38A1, UBE2J2, DMTF1, LNPK, QKI, SPTLC3, ADAM22, IGF2R, PRKAA2, EDC3, KRAS, GRIA2, KHNYN, HECW1, SLC35A3, BTBD10, BAZ2B, CAMK2N1, TMEM170A, VSTM4, EFR3A, MED12L, RRN3, STAC, PDXDC1, TMEM121B, SPOCK3, CELF4, SYPL1, PLIN3, ERRFI1, NHSL3, PTPN2, DEPDC4, ATAD5, PPP1R12A, LRRC8B, CACHD1, WDR26, ZNF148, SAMHD1, LIN28A, ITGB3, STK35, NFATC3, LMBR1L, SRSF10, MRPL19, FIGN, ATRNL1, SEPTIN7, KCTD9, FNIP2, METAP2, DOK5, MCF2L, SATB1, ZBTB6, ACVR1, GID4, RARRES1, CDK12, BCL9, RAB32, PPFIA2, FAHD1, TNRC6B, MIGA2, GOLGA4, HNRNPC, NEIL2, DSG2, FAM13C, STX16, ADRA1D, RASSF10, SMIM11, CDCA7, SP4, SETD7, FBXO32, TENM3, CYP3A5, UNC5C, INO80D, GOLGA1, JUNB, ANKRD17, UBE2F, HELZ, B4GALT5, LHFPL2, IL21R, ZNF678, CHMP2B, ELAVL2, UQCRB, DLGAP4, TTN, CCDC117, FKBP3, MAP3K19, EEPD1, MTDH, CTHRC1, HEPHL1, MYO1H, G3BP2, ADAM19, ZBTB44, NRG3, IQCK, GXYLT1, SORCS3, KIAA1549, GORASP2, SIRT1, NR5A2, HIC2, MBNL1, SLC25A36, ATP2B1, SEC22C, FLVCR1, RFX3, STX2, CPNE8, OTUD6B, TSEN15, ZNF519, PHF6, SCN2A, BCL11B, WNK3, HYCC2, STK39, SCN8A, SSBP2, ORC2, GALR1, ALDH2, ERMN, NR6A1, RAB27B, SOX4, GAREM1, FMC1, SLC5A3, RNF157, DACH2, DSTYK, GAS2, CECR2, NCK2, YY2, PAAF1, TRIO, SNX29, BEST4, CELF5, YPEL2, RAP1B, SAP30, PPP4R4, RELL1, TTLL2, KIAA1958, USP46, ZFYVE26, NR3C1, SYNCRIP, KDM3A, CERT1, COXFA4, LONRF1, GPR75-ASB3, TM4SF1, C11orf21, RUBCNL, MAVS, TLL2, ASB2, UBN1, TDRP, VAT1, LRCH2, SLC6A15, ZMYND8, NFIA, HBS1L, CYRIA, GRM3, FAM133A, MAT2A, PLAG1, ATG5, BID, SLC35F4, RAB8A, MTTP, TDG, BLTP3A, NCAM1, LYRM7, KXD1, RAB2A, PPP3CA, RABGAP1L, RASGEF1B, KCTD7, HMGB3, GLCCI1, MAGI2, PDE7A, ATP2A2, RNF44, THBS2, SLC35F1, ZBTB38, BDP1, KLHL20, PPARGC1B, SSR3, GRIN2A, LIMCH1, PTPDC1, CCDC6, EPB41, DCUN1D1, PLEKHM3, FRZB, RNF220, LRRTM2, ZCCHC24, ADO, SIX1, CCN3, TMEM181, PABPC1L2B, PPFIA1, GALNT13, KCTD3, NEURL1B, NUCKS1, LSM14B, COL8A1, NUFIP2, FLVCR2, EAF1, AP3S1, VKORC1L1, TCTN3, RUNDC3B, MTCL3, SLC4A7, ZNF20, FBXL20, ITPK1, CMTM4, BCL2L15, ELOVL5, USP48, ZMAT1, CAPN7, PHF13, CCNE2, ELAVL4, KIF16B, TOGARAM1, GRB10, DMXL2, MAFG, FGD6, NCOA3, ICE2, ZBTB18, MSI2, EPC2, YAF2, EXOC6, PDSS1, SKIL, YTHDF3, PCDH17, P4HA2, CEP112, CELSR3, ALPK3, RAB4B, FYCO1, MEX3B, VAT1L, SLC35C1, ARID3A, RAPGEF4, PRRT2, TRAF3, ZNF529, RHOB, CAPZA1, ARID1A, YIPF6, NUP93, SPCS3, SLC30A2, SACS, COL13A1, PGM3, SEC23IP, TEPSIN, SAMTOR, NEFM, MAP3K21, RHD, PIK3CD, KPNA6, SHISA3, FAM91A1, ASXL3, INPP4A, SSX2IP, GOLGA6C, C8orf34, MDM4, USP2, YES1, ASCC3, MAPRE1, DOCK7, TRIM9, AP1S3, ZBTB46, DIPK2A, SLC41A2, LRRC40, PIP4K2A, PSMD7, SLC7A11, GNAI2, NRBF2, SEC24A, GARIN1A, PDK3, ADRB1, BRD1, ALG10B, SPART, ME1, GALNT1, KLF14, NEDD4, RGS22, PLA2G12A, GARRE1, SACK1F, HDAC9, ACTC1, ZSCAN29, HOXA1, SBK1, SLC35F3, SLC6A3, CNOT9, LCOR, TFPI2, ELOVL2, HYKK, DPY19L3, ATG12, SLC35A5, PPIL3, HTR1F, SIK3, EED, TENT4B, TMEM170B, PCGF5, GPR26, SH3TC2, WDR36, MROH9, MPL, CHORDC1, CHIC1, ASCC1, GLUD2, FAM81A, ELL2, STK17B, RPUSD4, JDP2, FNDC3A, CFAP97, SEMA6D, DNAJC25-GNG10, SGK3, UCP3, IRX4, WIPF1, RTKN2, PLEKHB2, TNRC6C, MYBL2, BRAP, WDR1, ADAMTS6, ERICH3, IDE, ELMOD2, USP45, SSH1, KIAA1328, SCAF4, GRAMD2A, FAM131B, UBN2, PHTF2, PER2, YTHDC1, MIER2, HIPK2, PKNOX2, DGKH, RTN4R, PLAGL2, SEC23A, PIRT, TMCC1, CCNT2, NRBP1, SNX30, TNIP1, HCFC2, ROR1, DBF4, PARP16, PNKD, SLC36A1, NHS, ASB3, SMDT1, ARL4A, CCNA1, SLCO6A1, TM4SF20, GRHL1, ZBTB34, LPCAT2, RAPGEF2, BAHD1, LRRC17, ENOX2, DDX59, NCEH1, HOXA11, CAPN5, PLCB4, PTGFRN, RORA, KIAA0408, ZXDA, MYH10, ARHGAP26, FRK, ABHD10, DDAH1, CPEB3, FOXD1, AAK1, PGCKA1, STRIP1, AFF3, LPP, TTC8, CNST, MRTFB, RGS1, MBNL3, KLHL28, FRMD6, CYP24A1, FAM43A, RFX7, ST8SIA4, SCN3A, OGA, SEMA6A, DACT1, ZNF286A, PPIP5K2, INTS6, SLC12A6, CAMK2N2, PEG10, LAMC3, ACTN1, ADAMTS3, TRIQK, USP37, ZCCHC14, UBE2I, EPG5, NDEL1, PGM2, CBFB, PNPT1, LCLAT1, RASD1, PCGF3, CBLB, CCDC120, CTTNBP2NL, IFNLR1, KIF11, BRD10, RRAGD, GNPDA1, ARID4B, GABRA5, WIPF3, UGT8, TCIM, SBF1, NAP1L3, NAV1, GCNT2, PATL2, SNAPIN, RFTN2, REV1, ERLIN1, PICALM, FHIP2A, TMEM87B, PLEKHO2, HNRNPA2B1, ZNF704, FAM217B, CCSER1, AMOTL2, ILDR2, ZNF277, SNAI2, MICAL1, CCDC97, CARS1, PFN2, OXR1, THAP12, UBE2V1, PPP1R2, MBNL2, HOOK3, PDE4D, SCML2, WDR44, IP6K3, SON, PCDH10, AGO3, LRRK2, RRAD, CTNND2, EDAR, BECN1, SLC60A2, FBXL17, ADRA2A, DCX, GJA1, PELO, RCOR3, CCNJL, TASOR, IL1A, HOXB8, CEP350, RNF122, NF1, TLCD4, SH3KBP1, FZD3, MFAP3, PPID, GLUD1, NCALD, ALG6, ZCCHC3, SDK2, EIF5, PRPF40A, KCNMB2, GALNT3, RBM12, TENM1, CLCF1, CLOCK, MAP3K7, NADK, CERS6, ATRN, ABL1, ADAMTS9, CACNB2, PGM2L1, FXR1, TTLL7, GLCE, RAP2B, KCNA4, FBXO34, PAG1, STX17, ZFC3H1, KLF8, FAM13A, SOX12, MAPK8, SLC36A4, YPEL5, TMEM121, TUT7, RNMT, ZBTB41, SLC6A9, IRF4, SCML1, KLF10, EML4, CEP15, ZBED1, MAST3, ZNF382, EVI5, PCMTD2, JAKMIP3, NAP1L2, MMD, CA10, WDFY3, LCORL, CAMK2D, CALB2, FBXO45, MTA1, AIDA, MYO5A, NSG1, E2F7, TOX, IDH1, RUNX2, AGPS, ZCRB1, GIGYF2, GPT2, ZFY, RCOR1, CCDC43, CUL2, AUNIP, RAP2C, VPS13C, GOLGA8B, SH2B3, ARF4, STIMATE, DTD2, SNAI1, URGCP, TASP1, PABPC1L2A, ATOSA, CCNK, SRGAP3, SCARA5, DSP, TBC1D2B, SAMD8, ATP2B2, NOVA1, GLDC, NRXN3, PLPPR4, ZFP91, COL9A3, CHD7, FRMPD1, CACNB4, RASA1, MEIOB, AFF4, AGO1, ZFP36L2, NT5E, ZNF597, LATS2, DENND4A, TRPM7, PIP4K2B, MYH11, ECT2L, TRIM23, PTPN4, SLC38A2, IKZF1, EIF5A2, SAP30BP, LYPLAL1, KLF12, CPSF6, CACNA1C, XPO1, PLXNC1, SLC9A8, SOCS6, MTF2, MZT1, GRM5, GIGYF1, KLF11, ZCCHC2, IER2, SOX9, NACC2, GNG10, KMT2C, REEP3, GPCPD1, MAP3K12, GM2A, HDAC5, SOX13, ITGA8, RGS8, SEMA6B, BCOR, ZNF318, GOLGA8A, SETD5, CARNMT1, OSBPL8, PDE5A, ARK2C, CD80, PLXNA2, DIPK1A, TBL1XR1, ZPBP2, NAPG, GLI2, RPS6KA2, SMAD1, PPP1R9A, CSAD, GFPT2, CILK1, CSNK1G1, TBC1D10B, CLRN1, BNC2, MEX3C, EFNA3, ADRB2, PTP4A1, RAB38, MAML1, ADGRL3, HTRA3, WDR41, KCTD16, CRB1, NSL1, SEH1L, SKP2, ADGRA2, GABRB1, ZNF827, MAP3K5, SLF2, VENTX, DPYSL2, FAP, SEMA3A, STXBP5, SLC39A10, MIA3, RMND5A, JOSD1, VIM, NRK, GOT2, CDC73, PPP3R1, PITPNM2, CADM2, TENT5A, AP2A1, SEPTIN8, LIN7C, OMG, HACE1, VPS26B, TP53INP1, PLXNA1, EXTL2, EML1, CRACDL, RGS10, PRDM1, NID1, GMNC, SPAST, ARPC5, OR11A1, MAN1A2, ZNF507, CARF, NKTR, IRS2, TMEM86A, GCSAM, ANKRD20A1, RAI14, SLC22A5, MEOX2, SPEN, ZEB2, TULP4, DCUN1D3, PNISR, CALCR, ZFAND5, USO1, CELF3, CYSLTR1
Column: 41598_2021_43_MOESM2_ESM.xlsx-miRDB-A1CF
Caption: predict miR-30c-5p target genes, the online tools and databases of TargetScan28, miRDB29, miRWalk30, and DIANA3**1**  Supplementary Information 1

Paper: PMC8523699 (part 1 of 2)
